Paper: PMC8024626
Gene lists read by software from the paper's tables and supplementary files (Rummagene). Names were converted to human gene symbols, whatever the organism studied; row order is not kept.

Column: fgene-12-650795.nxml--Unnamed_0
Caption: SMIXnorm and MIXnorm share the same common genes and show almost identical log2 FC (**Table 4**)  Shared DE genes among the two sets of top 20 DE genes from FFPE and RNAlater samples in the ccRCC data, ordered by the absolute value of the SMIXnorm normalized RNAlater log2 FCCA9SLC6A3NDUFA4L2UMODGP2CLCNKACDCA2TNFAIP6SLC4A11KNG1SLC12A1AQP2NELL1
Genes (13): AQP2, CA9, CDCA2, CLCNKA, COXFA4L2, GP2, KNG1, NELL1, SLC12A1, SLC4A11, SLC6A3, TNFAIP6, UMOD
